Paper: PMC6449233
Gene lists read by software from the paper's tables and supplementary files (Rummagene). Names were converted to human gene symbols, whatever the organism studied; row order is not kept.

Column: TCA-10-930.nxml--GeneSymbol
Caption: In total, **1**  The top 10 upregulated and downregulated circRNAs in H1975, HCC827, H1975/AZDR, and HCC827/AZDR cells screened by fold change and P valueKRT17C3ANKRD1FXYD3MYEOVAREG
Genes (6): ANKRD1, MYEOV, AREG, KRT17, C3, FXYD3
